Source: Rummagene, which extracts columns of genes from supplementary tables. Genes are given as human symbols even where the study used another organism, and not in the table's order.

Genes (72): BCAT2 AHCY GCLC PCYT1B AHCYL2 BAAT BHMT DNMT1 CEPT1 GPX2 MAT2A GPX7 BHMT2 FTCD DNMT3A GNMT GSR DNMT3B SOD1 GSS GPX6 MTRR MTHFD1 MTHFD2 MTR GART SOD3 PCYT2 MAT2B MTFMT CSAD ETNK2 CHPT1 CHDH SHMT1 TCN2 TYMS DNM1 PEMT CDO1 LOC102724560 ALDH1L1 MTHFD1L MTHFR AHCYL1 GAD1 CTH CHKB GAD2 CHKA AGXT2 PLD1 DMGDH GPX4 MAT1A BCAT1 GCLM SOD2 SHMT2 ETNK1 PCYT1A FOLH1 DHFR SARDH GPX3 AMT DHFR2 GPX5 GLRX ATIC GPX1 MTHFS
Column: DataSheet_1.docx-0-name

Genes (79): CTLA4 HLA-DQA1 TNFSF14 PVR KIR2DL2 HLA-DRB3 HLA-C KIR2DL4 HLA-DRB1 HLA-F BTNL3 KIR2DS2 TNFRSF4 BTLA IDO1 ICOS HAVCR2 HLA-DPB1 TNFRSF14 BTN2A2 HLA-E CD40LG HLA-DRB4 CD160 KIR2DL1 HLA-DQB1 TNFSF9 TNFSF18 KIR3DL3 BTNL9 KIR3DS1 TDO2 ICOSLG KIR2DS4 CD70 VSIR CD80 TNFSF4 LAG3 TNFRSF9 KIR2DS3 KIR3DL1 KIR2DS5 CEACAM1 CD209 CD274 CD276 PDCD1LG2 CD86 KIR3DL2 KIR2DS1 HLA-DOB BTN2A1 CD40 HLA-A KIR2DL5A HLA-DRA CD27 CD226 KIR2DL3 HLA-DMA CD28 CD47 HLA-DRB5 TNFRSF18 SIRPA CD96 VTCN1 HLA-DOA HLA-DPA1 HLA-DMB HLA-G HLA-B KIR2DL5B TIGIT LGALS9 PDCD1 ADORA2A BTN3A1
Column: DataSheet_1.docx-1-Gene_symbol

Paper: PMC10794736
